Paper: PMC5916510
Gene lists read by software from the paper's tables and supplementary files (Rummagene). Names were converted to human gene symbols, whatever the organism studied; row order is not kept.

Column: mmc1.docx-0-Supplemental_Table_1_Primers_used_for_RT-qPCR_2
Caption: Patel Supplemental
Genes (11): IL6, TNMD, MMP1, COL1A1, MMP2, TIMP3, COL11A1, COL3A1, RPL30, MMP3, SCX
